Paper: PMC12583628
Source: Rummagene, which extracts columns of genes from supplementary tables. Genes are given as human symbols even where the study used another organism, and not in the table's order.

Column: 41536_2025_438_MOESM4_ESM.xlsx-Figure_2E-Biotype
Genes (24): CALM2 ATP2A2 ITPR2 SLC8A1 ITPR3 STIM2 SCN5A TRPC1 MYH7 CALM1 MYH6 TNNT1 STIM1 ITPR1 ORAI2 CALM3 TTN ORAI1 RYR2 NEB TNNC1 TRPV4 TRPC6 CACNA1C

Column: 41536_2025_438_MOESM4_ESM.xlsx-Figure_5G-Unnamed_0
Genes (10): CDK1 KIF23 AURKB CCNA2 CCNB2 MKI67 ANLN CCND1 AURKA CCNB1
